Paper: PMC7580939 (part 2 of 3)
Gene lists read by software from the paper's tables and supplementary files (Rummagene). Names were converted to human gene symbols, whatever the organism studied; row order is not kept.

Column: pone.0240975.s010.xlsx-reticulocytes-Gene_Symbol
Genes (1889): AADAC AAGAB AAMDC AAR2 ABCA7 ABCB10 ABCB6 ABCB7 ABCB8 ABCC1 ABCC3 ABCD3 ABHD14B ABHD4 ABITRAM ABL2 ABTB1 ACAD11 ACAD9 ACADSB ACAP3 ACBD7 ACHE ACOT13 ACSL1 ACSL3 ACSM3 ACTL7A ACTR3B ACTR6 ACTR8 ADAP2 ADAT2 ADCK2 ADCK5 ADCY7 ADD2 ADD3 ADGRD1 ADGRE3 ADGRF1 ADGRF5 ADK ADM2 AFG1L AFTPH AGBL2 AGBL5 AGO1 AGO2 AGPAT5 AGRN AGTPBP1 AHSP AIFM3 AIG1 AKAP11 AKAP8 AKNA AKT2 AKTIP ALAD ALAS2 ALDH5A1 ALDH6A1 ALDH8A1 ALKBH1 ALKBH5 AMFR ANAPC11 ANAPC15 ANK1 ANKFN1 ANKLE1 ANKMY2 ANKRA2 ANKRD44 ANKRD50 ANKRD9 ANLN ANXA8L1 AP1AR AP1B1 AP1M2 AP2A1 AP2A2 AP2M1 AP2S1 AP4B1 APBB3 APEX2 APOLD1 APPL1 AQP1 ARCN1 ARF1 ARF4 ARFGAP2 ARFGEF2 ARHGAP21 ARHGAP23 ARHGAP31 ARHGAP5 ARHGEF10L ARHGEF12 ARHGEF18 ARHGEF7 ARID3B ARID4A ARIH2 ARL15 ARL2 ARL6 ARMC6 ARPC1A ARSB ARSG ART4 ARVCF ASB2 ASB6 ASB8 ASCC2 ASF1A ASIC4 ASMTL ASNS ASPDH ASPM ATF3 ATF4 ATF7IP ATF7IP2 ATG2B ATG4A ATG4D ATOSB ATOX1 ATP13A1 ATP13A3 ATP5F1C ATP5F1D ATP5IF1 ATP5MF ATP5MG ATP5MK ATP5PF ATP6V1D ATP6V1E1 ATP6V1F ATP7B ATP9A ATPAF2 ATRIP ATXN1 AUH AVL9 AXIN1 AXL AZIN1 AZIN2 B3GNT2 B4GALT5 BABAM1 BACH1 BAG4 BAG6 BAHD1 BAX BBS1 BBX BCAS2 BCCIP BCKDHB BCL2L1 BCL2L13 BCR BECN1 BEND4 BFAR BIRC5 BLOC1S4 BLVRB BMP2K BNIPL BOD1 BOLA2B BOLA3 BORCS5 BPGM BPIFB3 BPIFB4 BRAP BRCC3 BRF1 BROX BSDC1 BSG BTF3 BTF3L4 BTG1 BTG3 BYSL C1D C1GALT1C1 C1QA CA1 CAAP1 CAB39L CABLES2 CADM4 CALCOCO1 CALCOCO2 CALM3 CALR CAMK2G CAMSAP1 CAMTA2 CAPN5 CAPN7 CAPNS1 CARHSP1 CARM1 CARNS1 CARS2 CASP2 CASP8 CASS4 CASZ1 CATSPERE CAVIN1 CBFA2T2 CBR4 CBS CBX3 CBX4 CBX6 CBY1 CC2D1A CC2D2A CCAR1 CCAR2 CCDC102A CCDC124 CCDC126 CCDC136 CCDC14 CCDC15 CCDC150 CCDC157 CCDC174 CCDC28A CCDC50 CCDC61 CCDC62 CCDC66 CCDC85C CCDC91 CCM2 CCNB3 CCNDBP1 CCNG1 CCNI CCNQ CCNYL1 CCR9 CCRL2 CCT7 CD164 CD274 CD276 CD34 CD4 CD47 CD59 CD5L CD82 CDC25B CDC27 CDC34 CDC37 CDC6 CDC73 CDCA7L CDH24 CDIP1 CDK13 CDKL1 CDKN1B CDKN2C CDKN2D CDO1 CDR2 CEBPA CELA1 CELF1 CENPL CENPO CENPT CEP164 CEP350 CEP43 CEP55 CEP72 CEP78 CEP85L CERK CERS2 CFAP251 CFAP58 CHCHD2 CHCHD3 CHCHD4 CHD3 CHFR CHI3L1 CHIC2 CHMP4B CHMP5 CHST9 CHTF8 CHUK CIAPIN1 CISH CLASRP CLCN2 CLCN7 CLEC12A CLIC2 CLIC4 CLNS1A CLPX CLTB CLUH CMAS CMPK1 CMTR1 CNBD2 CNBP CNIH4 CNN3 CNNM1 CNNM3 CNOT10 CNPPD1 CNTROB COL6A1 COL9A2 COMMD1 COMMD4 COMP COPE COPG1 COPS2 COPS3 COPS5 COQ5 CORO7 COX17 COX4I1 COX5B COX7A2L COX8A COXFA4 CPEB1 CPEB3 CPEB4 CPLANE2 CPN1 CPOX CPSF1 CRAT CRBN CREB1 CREG1 CRIPT CRK CRPPA CRYBG1 CRYZ CS CSDE1 CSK CSNK1G2 CSNK2A1 CTCFL CTDSP2 CTNNA3 CTSA CTSE CTTN CUL2 CUL3 CUL4A CUL5 CUL7 CUL9 CUX1 CYB5A CYBA CYC1 CYCS CYFIP2 CYP20A1 CYSLTR2 CYTH3 CZIB DAD1 DBI DBN1 DCAF12 DCAF13 DCAF6 DCAF7 DCAF8 DCBLD2 DCLRE1B DCLRE1C DCN DCTN1 DCTN4 DCUN1D1 DDI2 DDIAS DDIT4 DDX42 DEF6 DEGS1 DEGS2 DEK DENND1C DENND2A DENND4A DENND6A DEXI DGKD DGKG DHCR24 DHPS DHX32 DHX40 DICER1 DIDO1 DIP2A DIP2B DIPK2A DLAT DLC1 DLST DMAC2L DMAP1 DMTN DNAH2 DNAJA2 DNAJA4 DNAJB1 DNAJB2 DNAJB4 DNAJB6 DNAJC18 DNMT3A DOCK11 DOCK2 DOHH DOK2 DPH7 DRG1 DTD1 DTNA DTX2 DTX3 DTX4 DVL2 DYNC1LI1 DYNC1LI2 DYNLL1 DYRK1A DYRK4 DZIP3 E2F2 E2F4 E2F5 E2F7 E2F8 EAF1 ECHDC3 ECI2 ECPAS EDF1 EEF2 EEIG1 EEPD1 EFCAB14 EFR3B EHBP1L1 EHMT1 EIF1 EIF2AK1 EIF2AK3 EIF2S2 EIF3D EIF3H EIF3J EIF4ENIF1 EIF4H EIF5A EIF5B EIPR1 ELMO1 ELMO3 ELMOD2 ELOB ELOC ELOVL1 ELOVL5 ELP1 ELP6 ELSPBP1 EMC6 EMC9 EME1 EMID1 EML3 EML4 ENC1 ENG ENOX1 ENPP4 EPB41 EPB41L4B EPB42 EPCAM EPDR1 EPHB6 EPM2A EPN1 EPOR EPS15 ERAL1 ERCC1 ERCC4 ERCC5 ERI3 ERLIN2 ERMARD ERO1B ESPL1 ESPN ESYT1 ETFA EVPL EXOC7 EXOSC3 EXOSC4 FADS2 FADS6 FAF1 FAM107A FAM110B FAM114A2 FAM117A FAM131A FAM135A FAM171A1 FAM177A1 FAM180B FAM184A FAM193B FAM204A FAM219A FAM241A FAM3C FAM53B FAM78A FAM89B FAM8A1 FANCB FAXDC2 FBH1 FBN1 FBXL14 FBXL22 FBXO10 FBXO28 FBXO3 FBXO30 FBXO31 FBXO34 FBXO40 FBXO42 FBXO7 FBXO9 FBXW4 FCER1A FCGRT FCN2 FDFT1 FECH FGD3 FGD6 FHL2 FIS1 FITM2 FKBPL FLACC1 FLCN FLI1 FLNB FMNL1 FMO4 FN3K FN3KRP FNDC3A FNDC8 FOLH1 FOXM1 FOXO3 FOXR1 FOXRED2 FRAS1 FRMD4A FRRS1 FRS3 FTH1 FTL FUNDC2 FUT8 FXR1 FYTTD1 FZD2 FZR1 G6PC1 G6PC3 GABARAPL1 GABARAPL2 GABPB1 GABPB2 GADD45A GADD45B GALNT1 GALNT6 GALT GAS2L3 GATAD1 GCAT GCC1 GCC2 GCH1 GCLC GCNA GCSH GDAP2 GDE1 GDF11 GDPD1 GET4 GHDC GHITM GID8 GIGYF2 GKN1 GLO1 GLOD5 GLS GLUD1 GM2A GMPR GMPS GNAS GNG12 GNL1 GOLM2 GOLT1B GOPC GPATCH2 GPATCH2L GPATCH3 GPBP1L1 GPC3 GPER1 GPR146 GPR65 GPR82 GPRASP3 GPSM2 GPX1 GRB10 GRIPAP1 GRK5 GSDME GSK3B GTF2B GTF2E1 GTF2F1 GTF2H3 GTF3A GTPBP1 GTPBP2 GTPBP6 GUCY1B1 GUK1 GYG2 GYPA GYPC H1-0 HADHA HADHB HAGH HARS2 HAX1 HBM HBP1 HBS1L HDAC7 HDGF HDLBP HECA HECTD1 HECTD3 HECTD4 HEMGN HERC1 HERC5 HERC6 HIC2 HIGD1A HIKESHI HINT2 HIP1 HIPK1 HIPK2 HJV HMBS HMG20A HMGCL HMGXB4 HNRNPA2B1 HNRNPD HNRNPH1 HNRNPK HNRNPL HNRNPM HNRNPUL1 HP1BP3 HPD HROB HS6ST2 HSDL2 HSF5 HSH2D HSPA9 HSPB3 HSPBAP1 HTATIP2 HTATSF1 ICAM1 ICAM4 ID1 IDH3G IDNK IDS IFFO1 IFI30 IFI35 IFI44 IFRD2 IFT172 IFT46 IFT74 IGBP1 IGF2BP2 IK IKZF1 IL15RA IL17RC IL18BP IL5 IL6R ILRUN IMMP2L IMPA2 ING2 INO80C INPP5F IPO13 IPO4 IRAK1 IRGQ ISCA1 ISCA2 ISCU ISG15 ISOC1 ITGA8 ITGB1 ITGB4 ITPKB IVNS1ABP JADE2 JAG1 JAK1 JMJD4 JOSD2 JTB JUP KARS1 KAT14 KAT8 KBTBD12 KBTBD4 KBTBD8 KCMF1 KCNAB2 KCTD12 KCTD18 KCTD21 KCTD3 KDM4B KEL KGD4 KIAA1191 KIDINS220 KIF21B KIF23 KLC2 KLF1 KLF3 KLHDC10 KLHL11 KLHL21 KLHL8 KPNA1 KPNA6 KXD1 KYAT1 LAG3 LAMC1 LARP1 LCLAT1 LDB1 LDHD LEMD2 LGALS1 LGALS8 LGALS9 LIAS LIMS1 LIPH LIX1L LLGL1 LLPH LMNA LMNB1 LMTK2 LNP1 LNPK LNX2 LONP2 LPCAT4 LPIN1 LPIN2 LRIF1 LRP1B LRP6 LRP8 LRRC31 LRRC41 LRRC57 LRRC71 LRRC8A LSM1 LSM12 LSS LUC7L3 LXN LYPD6B LYRM1 LYRM2 MACO1 MACROD1 MACROH2A1 MAD2L1BP MAF1 MAFA MAFK MAML2 MAML3 MAN1C1 MAN2A1 MAN2A2 MAP1LC3B MAP3K14 MAP3K20 MAP3K7 MAPK1 MAPK7 MARCHF2 MARCHF3 MARCHF6 MARCHF8 MAST1 MAX MBNL1 MCCC2 MCCD1 MCM2 MCM3AP MCM5 MCM6 MCRIP1 MDH2 MEA1 MED1 MED12L MED15 MED19 MED21 MED23 MED27 MED30 MED4 MED6 MED8 MEF2A MEIG1 MEIS1 MELTF MEMO1 METTL13 MFHAS1 MFNG MGST3 MIA2 MIB2 MICAL3 MICOS13 MIER3 MIGA2 MIMS2 MINDY1 MINPP1 MIOX MIPEP MKNK2 MKRN1 MLF1 MLH3 MMADHC MMP21 MOB1A MOB1B MOCS2 MON1A MPC2 MPG MPND MPP2 MRPL10 MRPL11 MRPL14 MRPL20 MRPL23 MRPL3 MRPL41 MRPS15 MRPS2 MRPS27 MRPS31 MSMO1 MT-CO1 MT-CO3 MTA2 MTCH2 MTF2 MTHFD2 MTHFD2L MTHFR MTIF3 MTM1 MTMR10 MTMR4 MTRR MUC13 MVP MXI1 MYH10 MYH14 MYO1A MYO1B MYZAP MZF1 N4BP3 NAA16 NAA30 NAA60 NAB2 NABP2 NADSYN1 NAP1L2 NAP1L4 NARF NBAS NCAM2 NCAPH NCBP2 NCEH1 NCOA4 NDUFA10 NDUFA11 NDUFA3 NDUFA5 NDUFA7 NDUFA8 NDUFA9 NDUFAF7 NDUFB10 NDUFB11 NDUFB2 NDUFB3 NDUFB4 NDUFB7 NDUFB8 NDUFB9 NDUFC1 NDUFC2 NDUFS3 NDUFS4 NDUFS6 NDUFS7 NDUFS8 NDUFV1 NEDD1 NEDD4 NEK4 NEK9 NELFA NFE2 NFE2L1 NFIX NFYB NFYC NIPAL3 NIPAL4 NIPSNAP2 NISCH NKTR NMD3 NME4 NOL4 NOTCH1 NOXRED1 NPHP4 NPR2 NPRL3 NRAP NRDC NRP2 NSD1 NSD2 NSG2 NSMAF NSRP1 NT5C3A NT5E NTPCR NUCKS1 NUDT18 NUDT4 NUMA1 NUP153 NUP214 NUP50 NUP98 NUPR2 NUS1 NVL OAF OAS1 OAT OAZ1 OAZ2 OCIAD1 ODAD2 OGFOD2 OLFML3 OOEP OPA1 OPTN OSBPL11 OSBPL1A OSBPL9 P4HA3 PAFAH1B1 PAFAH1B3 PAFAH2 PAIP2 PAK6 PALM2AKAP2 PANK2 PAPOLA PAQR4 PAQR5 PAQR9 PARD3B PARK7 PARN PARP14 PARP8 PARP9 PARVB PAXX PBXIP1 PCBD2 PCBP1 PCGF5 PCID2 PCK2 PCM1 PCNX3 PDCD2 PDCL PDE1C PDE3B PDE4A PDE4B PDIA2 PDPR PDRG1 PELP1 PET117 PEX1 PFDN4 PGAP3 PGBD1 PGBD2 PGM3 PHF1 PHF10 PHF20 PHKB PHOSPHO1 PHRF1 PHYHD1 PICALM PIGP PIGQ PIGT PIK3CB PIK3CD PIM1 PINK1 PIP4K2A PIP4P2 PIP5K1B PITPNA PKD1L2 PKIG PKLR PLA2G15 PLAG1 PLCE1 PLEK2 PLEKHA2 PLEKHA6 PMM1 PMVK PNPLA8 PNRC2 POC5 PODXL2 POLA2 POLB POLG POLG2 POLR1H POLR2F POLR2I POLR2J POLR3B POLR3K POMT2 PON2 PPHLN1 PPM1A PPM1B PPM1E PPM1J PPOX PPP1CB PPP1R11 PPP1R15B PPP1R9A PPP1R9B PPP2R5D PPP5C PPP6R3 PPTC7 PRCC PRDM1 PRDX2 PRDX3 PRKD3 PRKG1 PRKRA PRMT7 PRPF39 PRPSAP1 PRR3 PRR32 PRR5L PRUNE1 PRXL2A PSD4 PSEN2 PSMA6 PSMB5 PSMB6 PSMC3 PSMC3IP PSMC4 PSMC5 PSMD1 PSMD10 PSMD11 PSMD12 PSMD14 PSMD2 PSMD4 PSMD9 PSME1 PSME3IP1 PSME4 PSMF1 PSPH PTCD3 PTGR2 PTP4A1 PTP4A2 PTPA PTPMT1 PTPN7 PTPRH PTPRO PTRHD1 PTS PTTG1 PUM2 PWWP3A PYCR1 QSOX2 R3HDM4 RAB10 RAB11FIP4 RAB33B RAB3IP RABEPK RABIF RAD23A RAD51B RAD9A RAI1 RALA RALGPS1 RALGPS2 RAN RANBP17 RAP1A RAP1GAP RAPGEF2 RARG RAVER2 RB1 RBAK RBCK1 RBFA RBM12B RBM15B RBM18 RBM19 RBM23 RBM34 RBM38 RBM4B RBM5 RBMX2 RBX1 RCAN1 RCSD1 REEP3 RELL1 RETREG2 REX1BD REXO2 RFESD RFK RFNG RGS6 RGS9 RHAG RHBDD2 RHBDF1 RHBDF2 RHCE RHEX RHOBTB1 RHOBTB3 RHOF RHPN2 RICTOR RIGI RINT1 RIOK3 RIPOR3 RIT1 RMC1 RMI2 RMND5A RNASE4 RNASEH2A RNASEH2B RNASEH2C RNASEL RNF10 RNF11 RNF123 RNF138 RNF14 RNF141 RNF149 RNF151 RNF168 RNF169 RNF181 RNF215 RNF220 RNF34 RNF5 RNPEPL1 RPF1 RPLP0 RPRD1B RPS2 RPS6KA3 RPS6KB2 RPS6KC1 RPUSD4 RRAGA RREB1 RRP8 RSAD2 RSF1 RSPH14 RSPH9 RSRC2 RTF2 RTN2 RUFY2 RUNDC3A RUNX1 RWDD1 RWDD2A RXFP1 RYBP SAMD9L SAP30BP SAP30L SAV1 SAXO6 SBSPON SCAMP1 SCAMP3 SCAND1 SCAND3 SCAP SCD SCMH1 SCNM1 SCP2 SCRN3 SDE2 SDHA SDHAF1 SDHB SDHC SEC11C SEC13 SEC22C SEC23IP SEC61A2 SEC61G SEC62 SELENBP1 SELENOK SEMA4B SEMA4C SEMA5A SEMA6A SEPSECS SEPTIN4 SERF2 SERINC1 SERPINB10 SERPINB6 SERTAD3 SESTD1 SETD3 SETD4 SETD6 SF3A3 SF3B2 SFPQ SH2B1 SH3BGRL SH3GLB1 SH3GLB2 SHARPIN SHPRH SHROOM1 SIRAL1 SKA2 SKP1 SLC12A2 SLC14A1 SLC16A10 SLC16A6 SLC16A7 SLC1A3 SLC1A4 SLC1A5 SLC22A15 SLC25A37 SLC25A39 SLC25A4 SLC25A48 SLC29A3 SLC2A8 SLC30A6 SLC30A7 SLC30A9 SLC35B3 SLC36A1 SLC37A1 SLC38A3 SLC38A5 SLC38A9 SLC3A1 SLC40A1 SLC41A3 SLC44A2 SLC48A1 SLC4A1 SLC4A5 SLC4A8 SLC66A3 SLC6A9 SLC71A2 SLC7A1 SLC7A5 SLC7A6OS SLC8A3 SLC9A6 SLFN14 SMAD2 SMAD4 SMARCA2 SMARCA5 SMCO3 SMDT1 SMG5 SMG8 SMIM15 SMOC1 SMOX SMPD4 SMS SMURF2 SMYD1 SNRK SNRNP200 SNRNP25 SNRNP27 SNRPD2 SNRPN SNTA1 SNU13 SNW1 SNX15 SNX22 SNX27 SNX3 SNX4 SOCS7 SOD1 SORBS1 SP100 SP4 SP6 SPATA2L SPCS1 SPECC1 SPG7 SPHK1 SPIDR SPINT2 SPRED2 SPSB2 SPTA1 SPTB SPTY2D1 SREK1IP1 SRP19 SRP68 SRPRA SRSF10 SRXN1 SSBP3 ST13 ST3GAL5 ST7 STAM2 STAMBPL1 STAU1 STEAP3 STK11 STK16 STK17A STK26 STK3 STK4 STOM STOML2 STRADB STUB1 STX6 STX8 STXBP6 SUDS3 SULF2 SUMO1 SUN1 SUN2 SUN3 SVIP SWAP70 SYNE2 SYNE3 SYT11 TAB3 TAF1 TAF10 TAF12 TAF2 TAL1 TANGO6 TAX1BP1 TBC1D10C TBC1D15 TBC1D22A TBC1D24 TBC1D25 TBC1D9B TBCD TBCEL TBP TCF3 TCP11L1 TCP11L2 TCTN1 TCTN3 TECR TECTA TENT4B TENT5C TERF2IP TEX264 TFDP2 TFR2 TFRC TG TGDS TGFBR1 TGFBR2 TGIF2 TGM2 TGM5 TGM7 THAP4 TICAM1 TIFA TIGD4 TIGD5 TIMM17A TIMMDC1 TINF2 TJAP1 TKFC TM2D1 TMBIM1 TMBIM4 TMBIM6 TMCC2 TMED5 TMEM106C TMEM131L TMEM147 TMEM164 TMEM175 TMEM184A TMEM184C TMEM203 TMEM225B TMEM248 TMEM256 TMEM260 TMEM41B TMEM53 TMEM59 TMEM60 TMEM63B TMEM71 TMEM86B TMOD1 TMX3 TMX4 TNFAIP1 TNFAIP8 TNFRSF12A TNFSF14 TNNI3 TNPO1 TOMM40L TOMM70 TOP3B TOPBP1 TOR1B TP53I11 TP53I3 TPGS1 TPH2 TPK1 TPM1 TPP2 TPT1 TRA2B TRABD TRAF3IP3 TRAK2 TRAM1 TRAM2 TRAPPC13 TRHDE TRIAP1 TRIM10 TRIM28 TRIM35 TRIM41 TRIM47 TRIM58 TRIM59 TRIM68 TRIP12 TRIP4 TRMT10A TRMT10B TRMT10C TRMT44 TROAP TRPC1 TRPM6 TRUB2 TSG101 TSHB TSN TSNARE1 TSNAX TSPAN17 TSPAN2 TSPAN31 TSPO2 TSPOAP1 TSR1 TSTD2 TTC1 TTC14 TTC31 TTC33 TTC34 TTC38 TTF1 TTLL12 TUBA4A TUBGCP2 TVP23B TXLNG TXN2 TXNDC15 TXNDC9 TXNL1 TXNRD2 TYMS UBAC1 UBALD2 UBAP1 UBB UBC UBE2B UBE2D3 UBE2F UBE2H UBE2M UBE2O UBE2R2 UBE3A UBE3B UBE3C UBE4A UBE4B UBL5 UBL7 UBP1 UBQLN1 UBR2 UBR3 UBR5 UBTF UBXN4 UBXN6 UBXN8 UCHL1 UCK2 UCP2 UFD1 ULK3 UNC119 UNC5CL UNC80 UPF2 UQCR10 UQCR11 UQCRC1 UQCRC2 UQCRH UQCRQ UROD UROS USP14 USP15 USP18 USP20 USP22 USP35 USP4 USP40 USP43 USP7 USP8 USP9X UTRN UVRAG VAC14 VAMP4 VAMP8 VDAC3 VEGFC VIPAS39 VLDLR VMA22 VPS26A VPS28 VPS8 VRK1 VRK3 WARS2 WBP1 WBP2 WBP4 WDR13 WDR26 WDR59 WDR62 WDR73 WDR97 WEE1 WHRN WIPI2 WNK1 WRNIP1 XCR1 XG XPO7 XPR1 XRCC5 XRN1 YBX1 YBX3 YIPF3 YIPF4 YME1L1 YOD1 YPEL4 YTHDF3 YWHAB YY1 ZBTB1 ZBTB14 ZBTB2 ZBTB35 ZBTB48 ZBTB49 ZC3H7B ZCCHC7 ZDHHC13 ZDHHC14 ZDHHC16 ZDHHC3 ZDHHC7 ZFAND2B ZFAND3 ZFAND4 ZFAND5 ZFAND6 ZFP1 ZFP28 ZFP3 ZFP30 ZFP36L1 ZFP36L2 ZFP64 ZFP90 ZFYVE16 ZFYVE28 ZHX2 ZKSCAN1 ZKSCAN5 ZMAT2 ZMAT5 ZMYND8 ZNF12 ZNF132 ZNF135 ZNF174 ZNF175 ZNF184 ZNF19 ZNF200 ZNF213 ZNF229 ZNF236 ZNF25 ZNF263 ZNF292 ZNF311 ZNF317 ZNF319 ZNF32 ZNF326 ZNF34 ZNF354A ZNF365 ZNF382 ZNF394 ZNF404 ZNF446 ZNF483 ZNF485 ZNF496 ZNF517 ZNF518A ZNF529 ZNF597 ZNF687 ZNF692 ZNF71 ZNF74 ZNF740 ZNF746 ZNF75A ZNF75D ZNF777 ZNF837 ZNF865 ZNHIT2 ZNRF1 ZRANB1 ZSCAN18 ZSCAN25 ZSCAN31 ZSWIM7 ZWINT

Column: pone.0240975.s010.xlsx-RBCs-Gene_Symbol
Genes (2294): AADACL2 AARSD1 AASDHPPT AATF ABCA13 ABCA4 ABCB1 ABCE1 ABCF1 ABCG1 ABHD1 ABHD12 ABHD15 ABHD17B ABLIM1 ABRAXAS2 ABT1 ACADS ACAP2 ACAT1 ACOT9 ACP5 ACTB ACTL6A ACTR1B ACTR2 ACYP1 ACYP2 ADAM22 ADAR ADGRB2 ADGRG1 ADGRG3 ADGRL2 ADH5 ADHFE1 ADORA3 ADPGK ADPRM ADPRS AEBP2 AEN AFAP1 AFG3L2 AGBL4 AHCY AHCYL2 AHNAK AHR AIFM1 AIMP1 AK2 AKAP5 AKIP1 AKR1E2 AKR7A2 ALAS1 ALDH1A1 ALDH3A2 ALDH7A1 ALDOA ALG10 ALG11 ALG2 ALG5 ALKBH2 ALPK2 ALPK3 ALS2 ALYREF AMD1 AMIGO2 ANAPC10 ANAPC4 ANAPC5 ANGPTL1 ANGPTL2 ANGPTL6 ANK3 ANKRD10 ANKRD12 ANKRD27 ANKRD28 ANKRD29 ANKRD42 ANKRD55 ANO3 ANP32E ANXA6 AP2B1 AP3B1 AP4E1 APBB2 APEX1 API5 APOL5 APP APPL2 APRT AQR ARAP2 AREL1 ARF5 ARFGAP1 ARFIP2 ARFRP1 ARHGAP10 ARHGAP12 ARHGAP42 ARHGEF37 ARIH1 ARL1 ARL10 ARL4C ARL5C ARMC10 ARMCX6 ARPC5L ARRDC1 ASAP2 ASIC5 ATAD2B ATAD3A ATE1 ATF6B ATG13 ATG2A ATG3 ATG9A ATOSA ATP10A ATP10D ATP5MC2 ATP5PO ATP6V0C ATP6V1A ATP8B2 ATRAID B2M B3GALNT1 B4GALNT1 B4GALT4 B4GAT1 BACE2 BAG5 BAIAP2 BAIAP3 BBS10 BBS12 BBS2 BBS7 BCAR3 BCAS4 BCAT2 BCDIN3D BCHE BCL11B BCL2 BCL6B BCL7C BEX3 BHLHA15 BICDL1 BIN2 BLK BLNK BMP4 BMPR1A BMS1 BNIP2 BOC BOLA1 BOP1 BPNT1 BRD7 BRD9 BRIX1 BRMS1L BSPRY BST1 BST2 BTBD3 BTD BTG2 BTLA BZW1 C1QBP C3 CA6 CA8 CABLES1 CABP5 CACNA1I CACNB2 CAD CADM1 CAMK1 CAMK1D CAMK2D CAMK4 CAMKK2 CAMLG CAMP CAND1 CAPN2 CAPZA2 CAPZB CARD11 CARMIL1 CARMIL2 CASD1 CASP3 CASP6 CASTOR1 CATSPERG CBLB CBLC CBX7 CCDC107 CCDC117 CCDC137 CCDC141 CCDC142 CCDC149 CCDC186 CCDC22 CCDC28B CCDC3 CCDC39 CCDC43 CCDC59 CCDC69 CCDC71 CCDC78 CCDC85B CCDC92 CCL5 CCNG2 CCNY CCR10 CCR3 CCR4 CCR5 CCR6 CCR7 CCR8 CCSER2 CCT2 CCT3 CCT5 CCT6A CD160 CD177 CD1C CD2 CD22 CD244 CD27 CD28 CD2AP CD300LF CD36 CD38 CD3D CD3E CD3G CD40LG CD5 CD52 CD55 CD6 CD69 CD7 CD70 CD72 CD79B CD80 CD81 CD83 CD84 CD8A CD8B CD96 CDADC1 CDC14A CDC25A CDC26 CDC37L1 CDC42SE2 CDC5L CDH1 CDK2 CDK20 CDK4 CDK5 CDK5RAP3 CDK6 CDKL2 CDKL5 CDKN2AIP CDPF1 CEBPE CEP112 CEP162 CEP170 CEP68 CERT1 CFAP20 CFAP36 CFAP46 CFAP97 CFHR5 CHIC1 CHKB CHMP2A CHMP4A CHP1 CHPF CHST10 CHST12 CHST14 CHST3 CHST7 CIAO3 CIITA CIRSR CISD3 CKAP4 CLCN1 CLCN4 CLDN12 CLEC2B CLEC2D CLIC6 CLIP1 CLIP4 CLN8 CLNK CLPP CLPTM1 CLU CMA1 CMC1 CMTM3 CNNM4 CNOT2 CNOT7 CNP CNPY2 CNR2 CNTN3 CNTNAP1 COBLL1 COG7 COIL COL5A1 COL6A5 COL7A1 COMMD10 COMMD2 COMMD5 COMMD7 COMMD8 COMMD9 COMTD1 COPG2 COPS4 COPS6 COQ2 COQ8A CORO1C CORO2A COX10 COX11 COX14 COX18 COX19 CP CPNE2 CPSF2 CR2 CRACDL CRADD CREBL2 CREBRF CRH CRIM1 CRIP1 CRIP2 CRIP3 CRKL CROCC CRTAP CRY2 CRYBG2 CSGALNACT1 CSPG5 CSRNP2 CSTA CSTF2 CTBP1 CTC1 CTDSPL2 CTLA4 CTNNA1 CTPS1 CTSO CTSW CUL1 CWC15 CXCL14 CXCR3 CXCR5 CXCR6 CYB561A3 CYB561D1 CYB5R3 CYB5R5 CYBC1 CYBRD1 CYP2U1 CYSLTR1 CYTH2 DARS1 DAZAP1 DBP DBR1 DBT DCAF15 DCAF4 DCPS DCST1 DCTPP1 DDAH2 DDB1 DDB2 DDHD2 DDO DDR1 DDX1 DDX10 DDX20 DDX21 DDX23 DDX24 DDX27 DDX39A DDX47 DDX49 DDX51 DDX52 DDX54 DDX55 DDX56 DEDD2 DENR DERL3 DESI2 DFFB DGKA DGKE DGKQ DHCR7 DHODH DHX15 DHX29 DHX30 DHX33 DHX37 DIMT1 DIPK1A DIS3 DIXDC1 DKC1 DLG3 DMXL2 DNAAF3 DNAAF4 DNAAF5 DNAH12 DNAH8 DNAJA3 DNAJC1 DNAJC10 DNAJC11 DNAJC17 DNAJC2 DNAJC21 DNAJC27 DNAJC28 DNAJC30 DNAJC8 DNAL1 DNLZ DNM2 DNPEP DNTT DOCK10 DOCK3 DOCK9 DOK4 DOLK DPCD DPH1 DPH2 DPP4 DPY19L3 DRG2 DSE DSTYK DTD2 DTHD1 DTNB DTWD1 DTWD2 DUS2 DUS3L DUSP14 DXO DYNLRB2 DYNLT3 DYRK2 DZIP1 EARS2 EBAG9 EBF1 EBNA1BP2 EBPL ECE2 ECI1 ECSIT EDARADD EDC3 EDNRB EEA1 EEF1E1 EEF1G EEFSEC EFCAB3 EFR3A EFTUD2 EGLN1 EHHADH EHMT2 EI24 EID1 EIF2B2 EIF2B3 EIF3E EIF3I EIF3M EIF4A3 EIF4B EIF4G3 ELAC2 ELAPOR1 ELAVL1 ELK3 ELL3 ELOA ELOF1 ELOVL6 ELP2 ELP3 EMC2 EME2 EMG1 EML5 ENGASE ENO2 ENOX2 ENPP2 ENTPD7 ENTREP2 EOMES EPB41L2 EPB41L5 EPC2 EPHX1 EPHX2 EPPK1 EPS15L1 ERBB3 ERCC8 ERG ERG28 ERGIC2 ERH ERMAP ERRFI1 ESF1 ESS2 ESYT2 ESYT3 ETAA1 ETF1 ETNK1 ETNK2 ETS1 EVA1B EXOSC1 EXOSC5 EXOSC6 EXOSC7 EXOSC8 EXOSC9 EXPH5 EXT1 F2R FAAP100 FAAP24 FABP3 FABP5 FADS1 FAIM FAM161B FAM167A FAM171B FAM185A FAM20C FAM219B FAM222B FAM229A FANCE FANCF FANCG FAR2 FARP1 FASLG FASN FASTK FASTKD2 FASTKD3 FASTKD4 FAT1 FAT4 FBL FBLN5 FBXL6 FBXO21 FBXO32 FBXO38 FBXO6 FBXO8 FBXW5 FCER2 FCMR FCRL5 FCRLA FDXR FEM1C FEN1 FH FHIP2A FHIT FICD FIGNL1 FILIP1L FKBP2 FKBP9 FLAD1 FLT1 FLT3LG FLT4 FMN1 FOXO4 FOXRED1 FPGS FREM1 FRMD8 FTSJ1 FTSJ3 FUBP1 FUCA2 FUT4 FXN FYN FYTTD1 FZD6 G6PD GAB1 GAB3 GABBR1 GAK GALNT12 GAN GANC GAPT GARNL3 GATA3 GCHFR GCNT4 GCSAM GDF9 GDPD5 GDPGP1 GEMIN2 GEMIN4 GEMIN5 GEMIN6 GFPT1 GGCX GH1 GHR GID4 GIMAP1 GINS2 GINS3 GINS4 GLMN GLT8D1 GLT8D2 GLUL GMDS GMEB1 GMPPA GMPPB GNA12 GNAI1 GNB1L GNE GNL2 GNL3 GNMT GNPAT GNPDA2 GNPNAT1 GNPTG GOLGA5 GOLM1 GOLPH3L GOT2 GPAM GPATCH4 GPD1L GPD2 GPNMB GPR107 GPR132 GPR141 GPR15 GPR155 GPR171 GPR18 GPR180 GPR183 GPR34 GPR55 GPR68 GPR83 GPR84 GPRASP1 GPRASP2 GPRC5C GPRIN3 GRAMD2B GRHL1 GRIN2B GRINA GRWD1 GSDMA GSPT2 GSTO1 GTF2F2 GTF2H4 GTF2I GTPBP10 GTPBP3 GTPBP8 GZF1 GZMA GZMK H2AJ HABP4 HACE1 HADH HAGHL HARS1 HAUS1 HAUS3 HAUS5 HDAC3 HDAC4 HDAC9 HDDC3 HDGFL3 HDHD5 HEATR1 HEATR5A HEMK1 HEXD HEXIM1 HFE HGF HHAT HIBCH HINFP HIRA HIVEP2 HK1 HLA-DRB1 HLCS HLTF HMG20B HNRNPA1 HNRNPH3 HNRNPR HNRNPUL2 HOMER1 HOMER3 HOOK1 HOPX HPCAL4 HRAS HRH1 HSCB HSD11B1L HSD17B4 HSD3B7 HSP90AA1 HSP90B1 HSPA13 HSPA14 HSPA8 HSPBP1 HTRA1 HUS1 HYKK HYOU1 IAH1 IARS2 ICAM5 ICOS ICOSLG ID3 IDH2 IDH3A IDO1 IDO2 IFITM10 IFT122 IFT140 IFT43 IFT52 IFT56 IFT88 IKZF3 IL12A IL12RB1 IL12RB2 IL17RD IL17RE IL2 IL21R IL23R IL27RA IL2RB IL31RA IL33R IL5RA IL6ST IL7R ILF2 ILF3 IMP3 IMPA1 IMPDH2 INHBA INHBE INPP4B INPP5B INPP5E INTS10 INTS11 INTS2 INTS6 INTS8 IPO5 IPO7 IPO8 IPPK IQCC IRF2BP1 IRF4 IRS1 IRS2 ISOC2 ITGA4 ITGA6 ITGA7 ITGAE ITGB1BP1 ITIH4 ITK ITM2C ITPA ITPR1 ITPR3 IVD JAML JCHAIN JPT2 KANK1 KANSL2 KBTBD2 KBTBD3 KBTBD6 KCNA1 KCNA10 KCNJ1 KCNJ12 KCNK5 KCNK6 KCNQ2 KCNQ5 KCTD2 KDM1A KDM3A KDM6A KHDRBS1 KHK KIAA1143 KIAA1549 KIAA1671 KIAA2012 KIF1C KIF5C KIF7 KIFAP3 KIFC2 KLF12 KLF5 KLHDC3 KLHL14 KLHL17 KLHL22 KLHL23 KLHL26 KLHL3 KLHL42 KLK11 KLRB1 KLRD1 KLRF1 KLRG1 KLRK1 KMT5A KRABD2 KRABD3 KRIT1 KRT18 KRTCAP2 KRTCAP3 KYAT3 KYNU L3MBTL1 L3MBTL4 LAMA3 LAMB1 LAMP2 LAMP3 LAP3 LARGE1 LARS1 LAS1L LATS1 LAX1 LAYN LBH LCK LCMT1 LDHA LDHB LDLRAD4 LEF1 LEPROTL1 LGMN LHX6 LIF LIMCH1 LIME1 LIN7B LIN7C LMAN1 LMNB2 LONP1 LONRF1 LOXL1 LPAR3 LPCAT3 LPXN LRAT LRIG3 LRP5 LRPPRC LRR1 LRRC1 LRRC14 LRRC24 LRRC45 LRRC46 LRRC47 LRRC58 LSG1 LSM4 LSM5 LSM7 LSM8 LTA LTB LTBP3 LTF LTO1 LTV1 LUZP1 LY6E LYAR LYN LYSMD2 LYSMD4 LYST LZTR1 LZTS2 MACF1 MAD2L2 MADD MAFG MAGED2 MAGEE2 MAGEF1 MAGI2 MAGI3 MAK16 MAN2C1 MANEA MANF MAP2K1 MAP2K2 MAP2K3 MAP2K6 MAP3K1 MAP3K12 MAP3K21 MAP3K8 MAP4K1 MAP7D3 MAPK11 MAPK15 MAPK8IP3 MAPK9 MARCHF9 MARCO MARCOL MARS1 MAST2 MATR3 MBD4 MBIP MBLAC2 MBTD1 MBTPS1 MCAT MCEE MCF2 MCF2L MCM3 MCMDC2 MCOLN3 MCPH1 MCUB MDFIC MDM2 ME2 MED13 MED16 MED28 MED7 MEF2C MEGF6 METAP1 METTL1 METTL14 METTL16 METTL17 METTL18 METTL21A METTL2A METTL3 METTL5 MEX3C MFSD2A MFSD6 MGAT2 MIB1 MICU1 MID1IP1 MID2 MIER1 MIS12 MKS1 MLF2 MLLT1 MLLT3 MLLT6 MMAB MMACHC MMD MMP8 MMP9 MMS19 MOCS3 MORC2 MORN2 MORN5 MOSMO MPHOSPH10 MPO MPPE1 MPST MPZL2 MPZL3 MRAP2 MRI1 MRM2 MRM3 MROH8 MRPL15 MRPL17 MRPL18 MRPL19 MRPL28 MRPL32 MRPL37 MRPL38 MRPL39 MRPL43 MRPL46 MRPL49 MRPL50 MRPL51 MRPL55 MRPL57 MRPL58 MRPL9 MRPS11 MRPS12 MRPS18A MRPS18B MRPS26 MRPS30 MRPS33 MRPS34 MRPS5 MRTO4 MS4A1 MS4A7 MSANTD2 MSANTD4 MSH6 MSN MSRB3 MSTO1 MTFMT MTFP1 MTHFD1 MTHFD1L MTHFSD MTIF2 MTMR1 MTUS2 MTX2 MUS81 MVB12B MYBBP1A MYC MYDGF MYH7B MYO1E MYO5B MYO6 MZB1 NAA25 NAP1L3 NCALD NCAPH2 NCR3 NDRG2 NDUFAB1 NDUFAF1 NDUFAF2 NDUFAF3 NDUFAF4 NDUFS1 NECAP1 NEIL1 NEIL2 NEK7 NEK8 NELL2 NEMP2 NENF NEO1 NETO2 NEURL4 NF2 NFATC2 NFE2L3 NGDN NHP2 NIBAN3 NIFK NINJ1 NIPAL1 NIPAL2 NIPSNAP1 NIT2 NKD1 NLRP6 NMB NME1 NME3 NME5 NMI NMNAT3 NMT2 NOAZFP NOC2L NOC3L NOCT NOD1 NOL10 NOL11 NOL6 NOL8 NOLC1 NOP10 NOP14 NOP16 NOP2 NOP53 NOP56 NOP58 NOS2 NPDC1 NPM1 NPRL2 NR1D2 NR2C1 NR3C2 NREP NRG1 NRIP1 NRL NSA2 NSMCE4A NSMF NSUN2 NSUN4 NSUN5 NT5C NT5DC3 NTHL1 NTMT1 NTRK2 NTSR2 NUAK2 NUBP2 NUBPL NUCB2 NUDC NUDCD1 NUDCD2 NUDT13 NUDT15 NUDT17 NUDT21 NUDT7 NUP210L NUP85 NUP88 NUP93 NUTF2 OASL OBI1 OCIAD2 ODR4 OFD1 OGDH OGFOD3 OGG1 OLA1 OLFM1 OLIG1 OLR1 ORC3 OSBPL6 OSBPL7 OSBPL8 OSGEP OSGIN2 OSM OTUD5 OTUD7B OTULIN OVCA2 OXA1L OXLD1 OXR1 OXSM P2RX2 P2RX5 P2RX7 P2RY10 P4HTM PA2G4 PACC1 PAK1IP1 PALM3 PARL PARP1 PARP15 PASK PATJ PATZ1 PAX5 PBDC1 PCBD1 PCBP4 PCCB PCED1A PCGF1 PCMT1 PCMTD2 PCNP PCNX2 PCYT1A PDCD1 PDCD11 PDCD5 PDCD7 PDCL3 PDE12 PDE2A PDE7A PDGFB PDGFRL PDHA1 PDHB PDIA5 PDIK1L PDK4 PDP1 PDP2 PDPN PDS5A PEBP1 PECR PELI3 PEMT PER1 PER3 PES1 PEX10 PEX11A PEX12 PFAS PFDN5 PFKFB2 PFKFB4 PFKP PGLYRP1 PGM2 PGRMC2 PHACTR1 PHAX PHF13 PHF23 PHF3 PHF5A PHF6 PHTF2 PI3 PICK1 PIDD1 PIGK PIGU PIGW PIK3IP1 PIK3R4 PIR PITPNC1 PITPNM2 PJA1 PKD2 PKD2L1 PKHD1 PKIA PKN2 PKP2 PKP4 PLAA PLAAT3 PLAAT4 PLB1 PLBD2 PLCL1 PLD2 PLD3 PLD4 PLEKHA1 PLEKHA5 PLEKHA8 PLEKHF1 PLEKHG1 PLEKHM3 PLEKHO1 PLPP1 PLPP5 PLRG1 PLXNB1 PMFBP1 PMPCB PNKD PNMA2 PNO1 PNPLA7 POC1A POFUT2 POFUT3 POGK POGLUT3 POLDIP2 POLE3 POLR1E POLR1F POLR1G POLR2B POLR2G POLR2H POLR3D POLR3E POLR3G POLR3GL POLR3H POMGNT1 POMK POP1 POP5 POU2AF1 PPA1 PPA2 PPAN PPBP PPCDC PPEF1 PPFIBP1 PPIC PPID PPIE PPIH PPIL1 PPIL6 PPIP5K1 PPIP5K2 PPP1R10 PPP1R13B PPP1R14B PPP1R16B PPP1R26 PPP1R3E PPP1R3F PPP1R8 PPP2R2D PPP2R3A PPP2R3C PPP2R5B PPP3CC PPP6R1 PRDM4 PRDX1 PRDX4 PREB PRF1 PRICKLE1 PRKAA2 PRKAR1B PRKAR2A PRKCH PRKCI PRKCQ PRKCZ PRKD2 PRKX PRMT1 PRMT6 PROM1 PRORP PRPF19 PRPF38A PRPF4 PRPS1 PRR5 PSD3 PSMA5 PSMB9 PSMG1 PTGDR PTGDR2 PTGR3 PTH1R PTK7 PTMA PTOV1 PTPN13 PTPN3 PTPN4 PTPRB PTPRJ PTPRR PTPRS PTRH1 PTRH2 PTX3 PUDP PUM1 PUM3 PUS1 PUS3 PUSL1 PVRIG PWP1 PWP2 PXT1 PYCR2 PYCR3 PYROXD1 QRFP QTRT1 QTRT2 R3HCC1 RAB11FIP3 RAB1B RAB29 RAB30 RAB3A RABEP2 RABGEF1 RABL6 RAD1 RAD54L2 RALGDS RANBP1 RANBP6 RANGRF RAP1GDS1 RAP2C RAPGEF4 RAPGEF5 RARRES1 RARRES2 RARS1 RARS2 RASA3 RASGRF2 RASGRP1 RASGRP3 RASSF1 RASSF7 RB1CC1 RBBP7 RBBP9 RBL2 RBM28 RBM7 RBMX RBP4 RCAN2 RCE1 RCN2 RDH10 RDX RECQL RET RFC3 RFTN1 RFX5 RGS1 RGS11 RGS13 RGS17 RHOBTB2 RHOH RIC8A RIC8B RILPL1 RIOK2 RIOX2 RIPK3 RMP64 RNASEH1 RNF113A RNF114 RNF122 RNF125 RNF157 RNF19B RNF2 RNF25 RNF32 RNF38 RNF43 RNFT1 RNFT2 RNPS1 ROCK1 RORA RORC RPL10A RPL11 RPL15 RPL22 RPL27 RPL3 RPL7 RPL7A RPL7L1 RPP21 RPP25L RPP30 RPP38 RPP40 RPS23 RPS27 RPUSD1 RPUSD2 RPUSD3 RRAS2 RRN3 RRP1 RRP15 RRP36 RRP9 RRS1 RS1 RSL1D1 RSPO2 RTCB RUBCN RUSC2 RUVBL1 RUVBL2 RWDD4 RYR2 S100A14 S100A2 S100PBP SAAL1 SACK1H SACS SAMD13 SAMD14 SAMD4A SARS2 SATB1 SCAMP4 SCCPDH SCEL SCG5 SCML4 SCN2A SCNN1A SCO1 SCRN1 SCRN2 SCYL1 SDAD1 SDC1 SDF2L1 SDHD SDR16C5 SDR39U1 SEC14L2 SECISBP2L SELENOO SELENOP SELENOT SEMA3C SEMA4A SEMA4F SENP5 SEPTIN10 SEPTIN11 SEPTIN12 SERINC4 SERINC5 SERPINB9 SERPINC1 SERTAD1 SESN3 SET SETBP1 SETD7 SETMAR SF3B5 SF3B6 SFMBT1 SFMBT2 SFXN2 SFXN3 SGCE SGPP1 SGTB SH2D1A SH2D2A SH3BGRL2 SH3BGRL3 SH3GL3 SH3RF3 SHMT1 SHMT2 SIDT1 SIGIRR SIGMAR1 SINHCAF SIRAL2 SIRT1 SIRT3 SIRT6 SIT1 SIVA1 SKAP1 SKIC2 SKP2 SLAMF6 SLAMF7 SLC10A3 SLC12A6 SLC15A2 SLC16A11 SLC16A14 SLC17A5 SLC18B1 SLC24A3 SLC25A10 SLC25A12 SLC25A14 SLC25A19 SLC25A26 SLC25A3 SLC25A32 SLC25A51 SLC25A53 SLC26A2 SLC27A3 SLC2A11 SLC2A4RG SLC30A4 SLC30A5 SLC35A1 SLC35F2 SLC35F5 SLC38A1 SLC39A10 SLC39A6 SLC3A2 SLC41A2 SLC43A1 SLC4A11 SLC4A7 SLC7A6 SLC8A1 SLC9A7 SLC9A9 SLC9D1 SLCO3A1 SLCO4A1 SLCO5A1 SLMAP SLPI SLX9 SMAD7 SMARCAD1 SMARCC1 SMARCE1 SMCHD1 SMIM11 SMIM20 SMNDC1 SMPD1 SMPD2 SMU1 SMYD2 SMYD3 SMYD5 SNAPC2 SNRNP40 SNRNP70 SNRPA1 SNRPB SNRPD1 SNRPD3 SNRPE SNRPG SNX13 SNX25 SNX32 SNX5 SNX7 SOCS5 SORBS3 SORD SP140 SPARC SPATA13 SPATA6 SPATA7 SPATS2 SPATS2L SPCS2 SPDYA SPIC SPINDOC SPNS3 SPOCK2 SPOUT1 SPR SPRY2 SPSB1 SPSB3 SPTLC3 SREBF1 SRFBP1 SRM SRPRB SRSF11 SRSF5 SRSF6 SRSF7 SSB SSBP4 SSNA1 SSR3 SSRP1 ST3GAL6 STAG2 STAG3 STAP1 STIM2 STIP1 STK25 STMN1 STMN2 STMN3 STN1 STRA6 STRAP STRIP2 STRN4 STS STT3A STX10 STYX SULT1C4 SUMO2 SUPV3L1 SURF2 SUSD3 SWSAP1 SYNCRIP SYNJ2BP SYNPO SYTL3 TACC2 TACC3 TADA2A TAF1B TAF1C TAF4B TAF9B TAGAP TALDO1 TANC1 TAPBPL TARBP1 TARBP2 TARS1 TARS2 TASP1 TBC1D10A TBC1D4 TBC1D5 TBCCD1 TBK1 TBX20 TBX21 TBXA2R TCAF2 TCAIM TCEAL1 TCF12 TCF20 TCF4 TCF7 TCHH TCOF1 TCP1 TCTA TEDC1 TEDC2 TEFM TEK TEPSIN TESPA1 TEX30 TEX9 TFAM TFAP4 TFB1M TGFB3 TGFBR3 THAP11 THAP7 THAP9 THEM4 THEM5 THEMIS THG1L THOC3 THOC6 THOP1 THUMPD1 THUMPD3 THY1 TIGD2 TIGD6 TIGIT TIMCC TIMELESS TIMM10 TIMM21 TIMM22 TIMM44 TIMM8A TIMM9 TLE1 TLN1 TM7SF2 TM7SF3 TM9SF3 TMC8 TMCC3 TMED7 TMEM102 TMEM115 TMEM126A TMEM134 TMEM150A TMEM161A TMEM178A TMEM185A TMEM204 TMEM214 TMEM220 TMEM229B TMEM242 TMEM254 TMEM26 TMEM263 TMEM38A TMEM39A TMEM47 TMEM64 TMEM65 TMEM67 TMEM69 TMEM87B TMEM97 TMF1 TMLHE TMSB10 TNF TNFRSF13B TNFRSF18 TNFRSF21 TNFRSF25 TNFRSF6B TNFSF11 TNFSF8 TNIK TNK1 TNS1 TOE1 TOGARAM1 TOM1L2 TOMM20 TOMM34 TOMM40 TOMM5 TOMM6 TOMM7 TOR2A TOX TP53BP1 TP53BP2 TP53I13 TP73 TPCN2 TPGS2 TPM2 TPRA1 TPRG1L TRAF1 TRAF2 TRAF3IP2 TRAF4 TRAF5 TRANK1 TRAP1 TRAPPC6A TRAT1 TRERF1 TRIB2 TRIM13 TRIM16 TRIM17 TRIM22 TRIM27 TRIM45 TRIM52 TRIM65 TRIM7 TRIM8 TRIP13 TRMT112 TRMT13 TRMT2A TRMT5 TRMT6 TRMT61A TRMU TRPC3 TRPS1 TRUB1 TSC1 TSEN15 TSEN54 TSNAXIP1 TSPAN1 TSPAN12 TSPAN5 TSPAN6 TSR3 TSSC4 TSTD3P TTC21B TTC27 TTC39A TTC39B TTC39C TTC9C TTF2 TTYH1 TUBB6 TUBD1 TUBE1 TUBGCP4 TUBGCP6 TUFM TUT1 TUT7 TWNK TWSG1 TXK TXLNA TXNDC11 TXNDC5 TXNL4A TYRO3 TYW5 UACA UBA2 UBA5 UBASH3A UBE2N UBFD1 UBR7 UBXN7 UCK1 UFC1 UFL1 UGP2 UHRF1 ULK1 UMPS UNC5A UNG UNK UPRT UQCC3 UQCC5 URB2 USP13 USP21 USP25 USP28 USP39 USP44 USP49 USP53 UST UTP15 UTP20 UTP25 UTP4 UTP6 UVSSA VAMP1 VAMP5 VARS1 VARS2 VAV2 VAV3 VBP1 VCAN VCPIP1 VEGFA VEGFB VEPH1 VHL VILL VOPP1 VPREB3 VPS33A VPS33B VPS35 VPS50 VPS54 VRK2 VTCN1 VWA1 VWA3B WARS1 WBP2NL WDCP WDR12 WDR18 WDR25 WDR3 WDR35 WDR36 WDR4 WDR46 WDR5 WDR6 WDR74 WDR75 WDR89 WDSUB1 WIPI1 WNT16 WRAP73 WSB1 XBP1 XKRX XPC XRCC2 XRCC3 XRCC4 XRN2 XTBD1 XYLT2 YAE1 YAP1 YARS1 YARS2 YBX2 YES1 YIF1A YIPF2 YJU2B YPEL2 YRDC YWHAH YWHAQ ZAP70 ZBED8 ZBTB10 ZBTB12 ZBTB16 ZBTB20 ZBTB25 ZBTB32 ZBTB38 ZBTB46 ZBTB6 ZBTB8B ZBTB9 ZC3H11A ZC3H12D ZC3H15 ZC3HC1 ZCCHC10 ZCCHC17 ZCCHC24 ZCCHC9 ZDHHC17 ZDHHC23 ZDHHC5 ZDHHC6 ZDHHC8 ZEB2 ZFAT ZFP2 ZFP37 ZFTRAF1 ZFYVE19 ZFYVE9 ZGPAT ZKSCAN1 ZKSCAN4 ZMYM3 ZMYND10 ZMYND11 ZMYND19 ZNF133 ZNF140 ZNF146 ZNF180 ZNF202 ZNF22 ZNF23 ZNF24 ZNF248 ZNF260 ZNF283 ZNF286A ZNF287 ZNF296 ZNF300 ZNF304 ZNF316 ZNF318 ZNF324 ZNF331 ZNF383 ZNF397 ZNF41 ZNF428 ZNF432 ZNF436 ZNF444 ZNF449 ZNF45 ZNF454 ZNF461 ZNF473 ZNF48 ZNF484 ZNF550 ZNF568 ZNF572 ZNF576 ZNF579 ZNF582 ZNF584 ZNF593 ZNF598 ZNF606 ZNF608 ZNF639 ZNF653 ZNF664 ZNF667 ZNF674 ZNF683 ZNF7 ZNF706 ZNF711 ZNF770 ZNF775 ZNF790 ZNF793 ZNF831 ZNF839 ZNHIT3 ZNRF3 ZRANB3 ZSCAN12 ZSCAN22 ZSCAN30 ZSWIM3 ZSWIM5 ZW10 ZXDC
